Paper: PMC10943170
Gene lists read by software from the paper's tables and supplementary files (Rummagene). Names were converted to human gene symbols, whatever the organism studied; row order is not kept.

Column: 432_2024_5645_MOESM15_ESM.xlsx-Sheet1-gene_marker
Genes (20): CD70, GREM1, LYPD2, REG3A, TPH1, CXCL9, DKK1, LRRN1, CCL21, INS, CPLX2, AHNAK2, CCL25, FDCSP, SHISA2, VGF, MAGEC1, PTH2R, IDO1, POLD1
